Paper: PMC7433817
Source: Rummagene, which extracts columns of genes from supplementary tables. Genes are given as human symbols even where the study used another organism, and not in the table's order.

Column: CAM4-9-6020.nxml--Unnamed_0
Caption: performed multivariate analysis to adjust the prognostic contribution of each gene. We found that ADCYAP**1**  Multivariate analysis (Cox regression) selected genes in the current study and their contribution to survival, reproduced from the TCGA‐KIRC (renal clear cell carcinoma) datasetLowerADCYAP1GNASACRBPCTBP1CDKN2ASULT1A3CCNE1LRP10
Genes (8): GNAS CTBP1 CDKN2A LRP10 ACRBP CCNE1 SULT1A3 ADCYAP1
